Paper: PMC7127483
Gene lists read by software from the paper's tables and supplementary files (Rummagene). Names were converted to human gene symbols, whatever the organism studied; row order is not kept.

Column: peerj-08-8855-s003.doc-0-Swine_protein_1
Caption: The protein–protein interactions between ASFV and swine proteins were compiled from three sources (**Table S1**)  The curated PPIs between ASFV and swine  Click here for additional data file
Genes (27): HNRNPK, HSP90AB1, TNF, FBXO2, DNAJA3, HSP90AA1, NACA, SNAPIN, PIN4, HSP90B1, PPP1CC, SGTA, BAG6, PPP3CA, TRAP1, PPP1CB, PPP1CA, BID, BAX, CASP3, RPL23A, XPO1, DYNLL1, PIN1, BAK1, DBNL, RELA
